Paper: PMC9182303
Gene lists read by software from the paper's tables and supplementary files (Rummagene). Names were converted to human gene symbols, whatever the organism studied; row order is not kept.

Column: pone.0269191.s016.docx-0-Gene
Caption: **S6 Table**  Congruent evidence from other studies supporting for putative mechanistic roles of the shared and non-shared genes underlying the causal associations between anthropometric markers of central—and/or general obesity and PCOS.(DOCX)  Click here for additional data file
Genes (12): ADCY3 ETV5 FTO GPR61 HMGA2 LMX1B MTCH2 NPC1 PDK4 RPGRIP1L TLR4 ZZZ3
